Source: Rummagene, which extracts columns of genes from supplementary tables. Genes are given as human symbols even where the study used another organism, and not in the table's order.

Genes (12): BET1 BET1L GOSR1 GOSR2 SNAP29 STX10 STX16 STX18 STX5 STX6 VAMP4 YKT6
Column: nihms438371.nxml--Unnamed_0
Caption: and the Qab SNARE SNAP29 displayed positive interactions with subunits of the COG complex (**Table 1**)  SNAREs interact with COG4, COG6 and COG8 subunitsYeast two-hybrid assay. Yeast diploids co-expressing Gal4 AD-hCOG1-8 fusions and GAL4 BD-SNARE fusions were grown in liquid selective media to OD600 = 1.0. Serial dilutions (total 10 µl) of cells were applied on agar plates lacking uracil and leucine (−URA/−LEU) for diploid growth, adenine (−ADE) for strong interaction, or histidine (−HIS) for weak interaction. Yeast diploids were scored for growth after 72 h at 30°CBET1GS15GS27GS28SEC22SNAP29STX5STX6STX10STX16STX18VAMP4Vti1aVti1bYKT6

Paper: PMC3595136
